Paper: PMC12790746 (part 3 of 3)
Gene lists read by software from the paper's tables and supplementary files (Rummagene). Names were converted to human gene symbols, whatever the organism studied; row order is not kept.

Column: mmc2.xlsx-J-XX_vs_XO_specific-x
Genes (386): A1BG, AARD, AASS, ABCB4, ACADL, ACAT1, ACBD7, ACTN2, ACVR1B, ADAMTS12, ADAMTS15, ADAT3, ADCY7, AGBL2, AJM1, AKR1B15, ALPK2, AMIGO2, ANAPC2, ANKAR, ANKRD18B, ANKRD35, ANKRD44, AP3B2, APCDD1, APLF, APOBEC3B, ARHGDIB, ARSD, ATP2B1, ATP6V1C2, AXIN2, BACH2, BCORL1, BDH1, BMPR1B, BORCS6, BRDT, C11orf86, C19orf85, C1GALT1C1L, C1orf159, C1orf94, CABYR, CACNA2D4, CALCR, CALD1, CAPN1, CASP10, CCDC144A, CCDC63, CCL25, CCN3, CCR10, CD109, CD200, CD52, CDH13, CEACAM19, CEMP1, CEP19, CFAP74, CFAP95, CHCHD10, CHRDL1, CHSY1, CIAO3, CISD3, CLCNKB, CNGA1, CNTNAP1, COL6A2, COL7A1, COL8A2, COMMD3, COMMD7, COX6B2, CPED1, CPO, CRB2, CRMP1, CTAGE9, CTHRC1, CTSL, CYP27C1, CYP2R1, DACT1, DACT3, DAZAP2, DBX2, DCHS2, DCXR, DDAH1, DDT, DDX43, DENND2C, DHCR7, DISP2, DMRTA1, DNAH2, DNAI2, DNAJC5G, DNM3, DOCK2, DOCK3, DPPA3, DRC11, DUSP1, DUSP4, DUSP5, DYNLT2B, EFHD2, EGR2, EHBP1, EID2B, ELAVL2, ELMO1, EOGT, ESRRA, FAM110D, FAM162B, FAM24B, FAM47E, FAM86B2, FBRS, FGF10, FGF13, FGF2, FIBCD1, FILIP1L, FLRT3, FMNL1, FOLH1, FOXD3, FRRS1L, FSCN1, FUT9, FZR1, GABRA4, GALNT13, GAS1, GAS2L1, GDA, GLI2, GLIPR1, GLP1R, GLT8D2, GMPR, GOLGA8O, GPC1, GPD2, GPR83, GRAMD1A, GRAP, GRIN2A, GRPR, HAP1, HBE1, HEATR4, HES6, HES7, HIC2, HPCAL1, HRC, HRK, HS3ST3B1, HSPG2, HYCC2, IFI6, IFT25, IGFL4, IGLON5, IL11, IL12RB2, IL27RA, IL31RA, IL34, ILDR2, ISLR, JAM2, KCNA1, KCNIP1, KCNJ3, KCNJ6, KCTD11, KCTD15, KDELR3, KDM6A, KIAA1614, KISS1R, KLHDC8A, KLK7, KRT18, LAMA3, LAYN, LDB3, LEFTY1, LGALS1, LGALS3, LGR6, LIX1, LNP1, LOXL4, LRP2, LRP3, LRRC10B, LRRC4, LRRC8E, LRRN4, LSAMP, LTB4R2, MAPK10, MARCHF10, MATN3, MEDAG, MEIS2, METTL24, MLPH, MMP17, MMP2, MNX1, MRPL41, MSI1, MUC16, MUC4, MUC5B, MUCL3, MYL10, MYO1E, NAP1L3, NBPF11, NCAN, NEB, NEBL, NEK8, NET1, NGFR, NIPAL2, NKRF, NPAS2, NTF4, OGFOD2, OOEP, OTOG, OTX2, P2RX5, P2RX7, PABPC1L2B, PACRG, PAPPA2, PAQR5, PCDH9, PCDHA11, PCDHA6, PCDHB1, PCDHB5, PCDHGC5, PDE3A, PGR, PHC2, PIK3R3, PIP4P1, PIR, PLCD4, PLIN5, PLPPR3, PLS3, POPDC1, POTEE, POU5F1, PPL, PPP1R16B, PROM1, PRPH, PSMG4, PTGFR, PVALB, PWWP3B, PYCR2, RAB12, RAB39A, RASAL3, RB1, RELL1, RHOH, RIN3, RNF180, RNF208, RSPH1, RTL9, RWDD2B, SAXO5, SBK2, SBK3, SBSPON, SCARF2, SCN4A, SEC14L6, SFN, SGK1, SHISA7, SHISA9, SHTN1, SKAP2, SLC15A1, SLC17A8, SLC25A43, SLC27A6, SLC2A14, SLC35A5, SLC45A3, SLC4A2, SLC5A3, SLC8A3, SLCO4C1, SLIT3, SNURF, SOWAHD, SOX13, SOX9, SP5, SPTBN4, SSC5D, ST14, ST3GAL3, STAC, STAR, STARD13, SYAP1, SYN3, SYNM, SYT3, TBC1D9, TBX5, TCEAL9, TFPI2, TFR2, TIGD1, TLE7, TMC8, TMEM116, TMEM132A, TMEM158, TMEM179, TMEM184B, TMEM232, TMEM88, TMUB1, TNNT1, TOGARAM2, TPH2, TPRN, TRDN, TRIB1, TRIB2, TRPV6, TSHZ3, TSPAN14, TTI2, TUBB6, TULP1, UBALD2, UBE2J1, UGT3A1, ULBP1, UNC5D, USH1G, VASH2, VCL, VDR, VEPH1, VPS26B, VSTM5, WDPCP, WDR97, WNT16, ZBTB38, ZDHHC22, ZNF296, ZNF440, ZNF517, ZNF664, ZNF723, ZNF800, ZNF844, ZNF99

Column: mmc2.xlsx-K-XY_vs_XO_specific-x
Genes (487): A4GALT, AACS, ACAN, ACE, ACOX1, ACSS1, ADAMTS3, ADAMTS6, ADAP1, ADCK5, ADGRG2, ADGRG3, ADGRV1, AFF2, AGAP1, AIFM3, AKAP1, AKR1C1, ALKAL1, ALS2CL, ANKH, ANKRD36C, ANKRD65, AOC1, AP5B1, ARC, ARHGAP24, ARHGAP32, ARHGEF10, ARHGEF12, ARHGEF4, ART3, ASMT, ASNS, ATF5, ATP2B3, BARX1, BATF3, BAZ2B, BCAR3, BCAT2, BMERB1, BMPR2, BRINP2, BRWD3, C12orf75, C1QL3, C20orf96, C2CD2L, C2CD4A, C2orf81, C3orf80, C4orf33, CACNA1B, CACNA1D, CACNA1H, CAMK2B, CAPN11, CASZ1, CATSPERB, CATSPERT, CCBE1, CCDC57, CCNE2, CDC42EP1, CDC42EP3, CDH18, CDH23, CDH4, CDH6, CEBPB, CGB2, CHAC1, CHST9, CIBAR1, CIST1, CLDN23, CLOCK, CLU, CMC4, CNMD, CNN2, CNPY1, CNTN1, COL14A1, COL4A3, COL5A1, COMT, CPAMD8, CPNE7, CR1L, CRABP1, CSRNP3, CTDSP1, CUZD1, CYBA, CYP27B1, CYP2A7, CYP2S1, DACH2, DBX1, DDIT4L, DDX3Y, DENND3, DENND4C, DGKH, DHRS4L2, DHRSX, DLX4, DNAJC6, DPP10, DPP4, DPPA2, DRC4, DRD3, DUSP10, DUSP2, DUSP23, DYNC2H1, ECPAS, EDN1, EFR3B, EIF1AY, ELF2, ELOVL7, EML5, ENTPD2, ENTPD3, EPB41L4A, EPB41L5, EPHA10, EPHB2, EPHX2, ERC1, ERICH1, ETV3L, EXPH5, EYA2, FABP6, FAM171B, FAT1, FAT4, FBLL1, FER, FEZ1, FGD2, FGFRL1, FHL2, FKBP9, FNDC10, FOXRED2, FOXS1, FRMD5, FRYL, FSIP2, GABRA1, GABRQ, GAL3ST3, GDPD1, GJA3, GPAT2, GPATCH2L, GPC3, GPR135, GPR173, GPR27, GRAMD4, GREB1, GREM1, GRID1, GRIP1, GRM3, GTPBP6, H2BC18, H2BC26, HAPLN1, HEATR5A, HECTD4, HERC1, HERC2, HIVEP2, HMBOX1, HMOX1, HMX2, HOOK3, HS2ST1, HS6ST3, HSD17B7, HSF5, HSH2D, HTRA3, ICOSLG, IDS, IKBIP, IKBKG, INPP5J, INTS10, IRAK1, IRF5, IRX1, ITGA2, ITGAX, ITGB2, ITPR2, JAG2, JARID2, JHY, KALRN, KCND1, KCNE5, KCNG3, KCNQ3, KDM4D, KDM5D, KIAA1210, KIF5C, KLK11, KMT2C, KRABD1, KREMEN1, KRT17, KRT19, KRT222, LAD1, LAMA2, LAMA4, LANCL3, LARGE2, LCOR, LIPH, LNPEP, LOC102723996, LONRF2, LPAR4, LPAR5, LPIN1, LPIN2, LRATD1, LRFN4, LRIG3, LRRC27, LRRK1, LRRK2, LURAP1L, LYSET, MAN2B2, MAP3K13, MAP3K15, MAP3K7CL, MAPK11, MAPK12, MAPT, MBNL2, MCOLN3, MED13L, MEIS3, MGAT4A, MGAT4C, MGAT5B, MIMS2, MKI67, MMP10, MMRN2, MPPED1, MROH1, MRPS6, MTCL3, MTCP1, MTSS1, MYB, MYCBP2, MYF6, MYL5, MYO1H, MYT1, NACC2, NAV3, NBEAL1, NBPF1, NBPF10, NBPF19, NCOA1, NELL2, NFAM1, NFIL3, NHLRC1, NHSL1, NKD1, NLGN4Y, NLRP7, NOTCH2NLA, NOTCH2NLB, NOTCH2NLC, NPAS1, NXF2B, OCA2, OLFML3, OPTC, OSBPL5, OTOA, OTOGL, PADI1, PARP14, PCDH11X, PCDH11Y, PCDHB3, PCDHGA4, PCNT, PDE4D, PDK3, PEX5L, PGPEP1L, PIAS1, PIGZ, PIP4P2, PLAC1, PLCB1, PLCXD1, PLD6, PLEKHG5, PLPP7, PLXDC1, PLXDC2, PODXL2, POU3F1, POU6F2, PPM1L, PPP1R12B, PPP1R14C, PRKAG2, PRKG2, PRKX, PROKR2, PRR16, PRRX2, PRSS21, PSD3, PSKH2, PTPN7, PTPRD, PXDC1, RAB6B, RASGEF1B, RBM20, RBM24, RFX4, RGS11, RHOD, RIMBP2, RIPOR3, RLIG1, RNF207, RPL22L1, RPS4Y1, RTN4RL2, RUNDC3A, RUNX1T1, RXYLT1, RYR2, SARM1, SCG5, SCN1B, SCN9A, SCRT1, SELENOV, SEMA5A, SEMA6A, SENP7, SERAC1, SERINC5, SERPINF1, SERTAD4, SFI1, SGK3, SH3TC1, SHISA5, SHROOM3, SIAH3, SIM1, SIX3, SLA, SLC10A4, SLC16A4, SLC1A2, SLC25A20, SLC25A6, SLC32A1, SLC35G2, SLC40A1, SLC43A1, SLC43A2, SLC47A1, SLC4A11, SLC7A1, SLC7A5, SLCO3A1, SLIT2, SMAD6, SMYD1, SNCA, SNCAIP, SNX25, SOCS3, SOD1, SOS1, SOWAHB, SOX21, SPATA31C2, SPEN, SPESP1, SPIRE1, SRGAP2, SRY, STK32B, SV2B, SVOP, SYCP1, SYCP2, SYNE3, SYT6, TANC2, TAS2R3, TBC1D3I, TBL1Y, TDRD12, TEAD4, TFAP2A, TFAP2E, THAP10, TICRR, TLDC2, TMCC2, TMEM106C, TMEM132C, TMEM35B, TMEM82, TMSB4Y, TNFRSF11A, TNK2, TNNI1, TRAF1, TRAF3, TRAM2, TRAPPC9, TSPAN15, TSPAN19, TTC24, TUBA4A, TUBB3, TWIST1, UBE2QL1, UNC13B, USHBP1, USP24, USP9Y, UTS2R, UTY, VCY, VPS13C, VPS13D, VSIR, WDFY3, WDR72, WFDC2, WIPF1, XDH, ZBED1, ZBED6, ZBTB16, ZDBF2, ZFR2, ZFY, ZGRF1, ZHX3, ZNF25, ZNF287, ZNF34, ZNF483, ZNF518B, ZNF521, ZNF541, ZNF600, ZNF704, ZNF737, ZSCAN23, ZSWIM6, ZZEF1
